Source: Rummagene, which extracts columns of genes from supplementary tables. Genes are given as human symbols even where the study used another organism, and not in the table's order.

Genes (41): EGFR, GALE, STC1, GALK1, TGFBI, STC2, LDHC, BIK, ARTN, CHST4, ENO2, PFKP, PKP2, VEGFA, PC, SOX9, CENPA, SLC25A10, KIF20A, ABCB6, IER3, ANGPTL4, DEPDC1, PYGL, HS6ST2, LHX9, PLOD2, HMMR, ADORA2B, CDK1, NT5E, HOMER1, PLOD1, CLN6, CTH, P4HA1, ALDOB, AURKA, B3GAT3, SLC25A13, CACNA1H
Column: Table2.xlsx-Sheet1-TABLE_S2_The_HALLMARK_GLYCOLYSIS_genes_that_enriched_in_OSCC_patients_with_high_PARP10_expression
Caption: Click here for additional data file

Paper: PMC9608182
